Paper: PMC11466821
Source: Rummagene, which extracts columns of genes from supplementary tables. Genes are given as human symbols even where the study used another organism, and not in the table's order.

Column: 41592_2024_2409_MOESM4_ESM.xlsx-Supplementary_Table_7-Unnamed_1
Genes (40): HMBS, RAF1, TPMT, TARDBP, MTHFR, GCK, GYPA, HRAS, PTEN, CBS, SCN5A, NUDT15, BRAF, LDLRAP1, GDI1, KCNQ1, UBE2I, SRC, SUMO1, CD86, MSH2, TPK1, HMGCR, NCS1, ERBB2, TP53, CXCR4, CYP2C9, YAP1, CCR5, PSAT1, MAPK1, SNCA, ACE2, APP, CALM1, DLG4, TECR, BRCA1, KCNQ4
